Paper: PMC8938520
Source: Rummagene, which extracts columns of genes from supplementary tables. Genes are given as human symbols even where the study used another organism, and not in the table's order.

Column: 41531_2022_282_MOESM3_ESM.xlsx-Protein_coding-Unnamed_0
Caption: Dataset 1 (Supplementary table 1)
Genes (886): AAMDC AASS ABAT ABCC3 ABCD2 ABO ACACA ACAD9 ACAN ACE ACO1 ACOT4 ACRBP ACSM3 ACTA1 ACTN1 ADAM22 ADCK1 ADCK5 ADGRB2 ADGRE5 ADGRG1 ADM5 AFAP1L2 AGAP6 AIF1 AIG1 AK5 AKAP3 ALCAM ALDH3B1 ALG13 ALG1L2 ALOX5 ALS2 AMACR AMER1 AMOTL1 ANKRD35 ANKRD44 ANO6 AP2A1 AP2A2 AP3B2 APOBEC3A APOL1 APOO AQP9 ARHGAP33 ARHGEF28 ARHGEF5 ARMC9 ARRDC5 ASAH2 ASIC3 ASTL ASXL2 ATIC ATP6V0A1 ATP8B3 ATPSCKMT B3GALNT2 B3GALT2 B3GNT5 B3GNT8 B4GALNT1 BAAT BAIAP2 BAIAP2L1 BATF3 BCKDHB BCL2 BCL7A BIK BIRC2 BIRC5 BLK BMAL2 BTBD19 BTBD3 BTBD6 BTBD9 BTK C11orf65 C14orf132 C16orf86 C1QC C2CD2 C2orf92 C4orf33 C5orf34 C8G C9orf40 CA2 CACFD1 CACNA1F CAD CALCRL CALHM2 CAMSAP1 CAMSAP2 CAPN8 CARD6 CASK CASP2 CASP6 CBX8 CCDC136 CCDC138 CCDC163 CCDC184 CCDC194 CCDC34 CCM2 CCNB1 CCNB2 CCR1 CCR3 CCR5 CCR8 CD180 CD300C CD300LB CD320 CD36 CD8A CDA CDC42EP2 CDCA7 CDH5 CDHR1 CDK17 CEBPD CEBPE CELSR2 CENPE CEP112 CEP83 CERK CERS6 CES4A CFAP70 CFP CHAMP1 CHD6 CHIC1 CHMP5 CHRNA10 CIMAP3 CISH CKS1B CLBA1 CLCN1 CLEC4F CLIP3 CLN6 CLPX CLYBL CMBL CNFN CNIH2 CNKSR2 CNTNAP1 COL16A1 COL1A1 COL4A2 COL9A2 COPG2 COQ9 CORO1C CPB2 CPNE2 CRAMP1 CRB3 CREB3L4 CRIM1 CRPPA CRYBB2 CSF2RB CSF3R CTDSPL CTLA4 CTRC CX3CR1 CXADR CXCR1 CYB561D1 CYGB CYP2F1 CYP2S1 CYP2U1 CYP4V2 CYTL1 DBNDD1 DCDC2B DCHS1 DCST1 DDN DENND1A DHCR24 DHDH DHRS12 DISC1 DKK3 DMXL2 DNA2 DNAAF8 DNAJC25 DNM3 DNMT3B DOCK10 DOK4 DOK6 DPP4 DRD3 DTX1 DUOXA1 DUSP28 DUSP6 DUSP7 DYNC2H1 DZANK1 E2F1 E2F2 ECE2 EEPD1 EFCAB12 EFHC2 EIF1AX EIF1AY ELOA ELP1 EMID1 EMILIN2 EML6 ENO4 ENOX2 EPHB3 EPHX1 EPHX3 EPS8L1 ETFBKMT EXOC3L2 EXOC6B EYS F2RL2 F2RL3 F5 FAM131B FAM161B FAM171A1 FAM216A FAM227A FAM227B FANCA FANCL FAR2 FARP1 FBLN2 FBP1 FBXO2 FCGBP FCN1 FDXR FFAR1 FFAR3 FFAR4 FGFBP1 FGR FITM2 FNDC10 FOSL1 FOXRED2 FPR1 FSD1 FTCDNL1 FUT2 FXYD2 FXYD6 G0S2 GALNT1 GBGT1 GCA GCAT GCFC2 GCM1 GCNT2 GCNT7 GDF11 GFRA2 GGACT GGCT GINS1 GINS3 GIPC3 GIPR GLS2 GLT1D1 GML GNG12 GPATCH2L GPM6B GPR153 GPR171 GPR42 GPR75 GPRIN1 GREM2 GSC GSPT2 GSTM2 GYPE H2AC16 H2AC20 H2AC21 H2AC8 H2BC14 H2BC18 H3C11 H3C6 H4C5 H4C8 H4C9 H6PD HADH HARBI1 HAS1 HCFC1 HCN2 HDAC9 HFE HHLA2 HIGD1A HLF HMBOX1 HMGCS2 HMOX1 HOMER1 HOOK1 HOOK2 HOXA1 HS6ST1 HSD17B6 HSD17B7 HSPA13 HYLS1 IFI44L IFT140 IFT172 IFT22 IFT56 IFT70A IGDCC4 IGFBP6 IL10 IL10RB IL12A IL17C IL22 IL6R IMPA2 IMPACT INKA2 INMT INSL4 INVS IPO4 IQCC ISM1 ITGB3BP ITGB4 ITPKC ITPRIPL1 JSRP1 JUP KBTBD8 KCNH3 KCNH4 KCNN3 KCNQ1 KCNQ4 KCNQ5 KDELR1 KDELR2 KDF1 KDM8 KIAA0319L KIAA0825 KIF24 KIF5C KIFBP KIRREL2 KLF1 KLHL32 KLHL35 KMT2D KNSTRN KRABD1 L3HYPDH LAMP3 LANCL3 LAPTM4B LARGE2 LAT2 LEAP2 LENG9 LGALS3BP LGMN LHFPL2 LIPT1 LLGL1 LMO7 LMTK1 LONRF3 LPAR1 LPIN3 LRFN2 LRRC3 LRRC42 LRRC61 LRRC75B LRRK2 LSMEM1 LTC4S LTK LYPD2 LYPD4 LYPD8 LYSMD4 LYZ MADCAM1 MAFG MAFK MAMDC4 MAML3 MAMLD1 MAN1C1 MAOA MAP2K6 MAP3K21 MAP4K4 MAPDA MAPK11 MAPK15 MAPK8IP1 MARCO MARS2 MATR3 MBOAT2 MCEMP1 MCOLN3 MECR MED15 MEGF6 MEGF8 MEMO1 METTL16 METTL21C MFSD2B MFSD6L MFSD8 MGAM2 MGLL MGP MICAL3 MIER2 MKRN3 MMP17 MMP25 MORN4 MPHOSPH9 MPIG6B MPO MRC1 MRGPRD MROH8 MRPL1 MRPL15 MRPL34 MS4A14 MS4A6A MSLN MSRB3 MT-ND1 MT-ND3 MT2A MTNAP1 MTRF1L MTSS2 MTUS1 MTX2 MYCBP2 MYEF2 MYL11 MYL6B MYOM2 MYPOP NAF1 NAP1L2 NAPA NAPSA NDFIP2 NDUFC1 NEK1 NEK11 NEMP1 NHLH2 NKAPL NLRP2 NOP2 NOTCH4 NPHP4 NPM2 NR1H3 NRIP2 NRIP3 NRP2 NSUN4 NSUN6 NTSR1 NUBP2 NUDT18 NUDT4 NUDT6 NUDT7 NUDT8 OGFOD2 OGG1 OLFML2B OLIG1 OPHN1 OR1L8 OR56B1 ORMDL2 OTUD7B OVGP1 P2RY6 P3H3 P3H4 PACRGL PAFAH1B3 PAH PALS1 PAQR4 PARG PARS2 PAXIP1 PBXIP1 PCBP2 PCCA PCYOX1L PDIA5 PDPR PDZD7 PELP1 PET100 PEX11G PEX26 PEX3 PGAP3 PGCKA1 PGLYRP2 PGM2 PHETA2 PHLPP1 PIGK PLCD3 PLEKHA7 PLEKHB1 PLK1 PLK4 PLOD3 PLPP1 PLPP7 PLXDC2 PLXNA4 PMS2 PNKP PNMA5 PODXL POFUT4 POLA1 POLD1 POLR1F POLR3E POPDC2 POU5F2 PPARGC1B PPAT PPL PPM1H PPP1R26 PPP2R2A PPP4R1 PRAG1 PRC1 PRDM13 PRKAR1B PRKD2 PRKN PRPF40B PRRG4 PRSS22 PRSS27 PRUNE2 PRXL2A PSKH1 PSMA8 PSRC1 PTGDR2 PTGIR PTK6 PTPDC1 PTPN23 PTPRS PTTG1 PUS3 PXMP2 PYCR3 PYGO2 QPCT QRICH2 RAB1B RAB20 RAB26 RAB3D RAB6B RACGAP1 RAD54L RALGPS2 RASD1 RASGRF2 RASL11A RBFA RBMS2 RDM1 REG4 RET RETREG3 REXO5 RGMB RIMS3 RMND1 RNASEL RNF141 RNF152 RNF222 RNF5 RNMT ROPN1L RPAP1 RPL10A RPL34 RPL37 RPL6 RPP25 RPP30 RPS21 RPS24 RSPH1 RSPH3 RSPH9 RTN4IP1 RUFY4 S100A8 S100A9 SAFB SAMD12 SARNP SASH3 SCARA3 SCML1 SCML4 SCRIB SCYL1 SDCBP2 SDR42E2 SECISBP2L SELPLG SEMA3B SEMA3G SEMA6A SEMA6B SEMA6C SEPTIN5 SERPINH1 SFSWAP SGCA SGK3 SH2B2 SH2D7 SH3BGRL2 SIGLEC14 SIGLEC7 SLC15A2 SLC16A13 SLC19A1 SLC1A2 SLC22A16 SLC22A23 SLC24A4 SLC25A17 SLC25A19 SLC25A30 SLC25A42 SLC30A8 SLC35F3 SLC35G1 SLC35G5 SLC37A4 SLC38A7 SLC45A4 SLC4A8 SLC7A10 SLC7A8 SLCO5A1 SMARCD3 SMC1A SMIM18 SNX32 SOBP SOCS6 SORD SOWAHD SOX12 SPAG1 SPAG5 SPC24 SPINK4 SPMAP1 SPOCD1 SPON1 SPRN SRC SRGAP2 ST3GAL6 ST6GALNAC6 STARD5 STK32B STK36 STPG1 STRC SUV39H2 SV2A SVIL SWT1 SYK SYT6 SZT2 TACR2 TAF1A TAFA2 TAMALIN TAP1 TAS1R3 TBC1D4 TBC1D8 TBCK TBX3 TBXAS1 TCAIM TCF19 TCFL5 TEP1 TET3 TFAP2E TFEB TGFB1I1 THAP4 TIAM1 TIGD6 TIPE2 TMEM170B TMEM179B TMEM201 TMEM203 TMEM238 TMEM243 TMEM250 TMEM97 TMPRSS2 TMT1A TMTC1 TNFAIP2 TNFRSF11A TNFSF13B TOM1L1 TOMM20L TOMM5 TPCN1 TPD52 TPD52L1 TPR TREML1 TRIM58 TRPM2 TSLIG3B TSR2 TSSK4 TTC12 TTC13 TTLL5 TTYH3 TUBA8 TUBB TVP23C UBAP1L UBE2T UCHL3 UPF3A USP2 USP40 VAMP4 VPS50 VSIG4 VXN WASF1 WBP2NL WDR44 WDR5B WDR86 WEE2 WHR1 WIPI1 WRNIP1 XPNPEP2 XXYLT1 ZACN ZBTB10 ZBTB3 ZBTB41 ZBTB47 ZC3H12B ZC3H12C ZC3H18 ZC4H2 ZCCHC18 ZCCHC4 ZDHHC14 ZFHX2 ZFP69B ZFYVE26 ZKSCAN4 ZNF138 ZNF17 ZNF175 ZNF182 ZNF2 ZNF20 ZNF23 ZNF248 ZNF257 ZNF280B ZNF284 ZNF304 ZNF318 ZNF324B ZNF385C ZNF418 ZNF45 ZNF460 ZNF532 ZNF544 ZNF546 ZNF594 ZNF599 ZNF620 ZNF630 ZNF646 ZNF670 ZNF700 ZNF726 ZNF736 ZNF74 ZNF75D ZNF778 ZNF805 ZNF81 ZNF835 ZNF841 ZNF93 ZNHIT1 ZNRF3 ZSCAN9 ZSWIM6 ZXDB

Column: 41531_2022_282_MOESM3_ESM.xlsx-All_genes-Unnamed_0
Caption: Dataset 1 (Supplementary table 1)
Genes (888): AAMDC AASS ABAT ABCC3 ABCD2 ABO ACACA ACAD9 ACAN ACE ACO1 ACOT4 ACRBP ACSM3 ACTA1 ACTN1 ADAM22 ADCK1 ADCK5 ADGRB2 ADGRE5 ADGRG1 ADM5 AFAP1L2 AGAP6 AIF1 AIG1 AK5 AKAP3 ALCAM ALDH3B1 ALG13 ALG1L2 ALOX5 ALS2 AMACR AMER1 AMOTL1 ANKRD35 ANKRD44 ANO6 AP2A1 AP2A2 AP3B2 APOBEC3A APOL1 APOO AQP9 ARHGAP33 ARHGEF28 ARHGEF5 ARMC9 ARRDC5 ASAH2 ASIC3 ASTL ASXL2 ATIC ATP6V0A1 ATP8B3 ATPSCKMT B3GALNT2 B3GALT2 B3GNT5 B3GNT8 B4GALNT1 BAAT BAIAP2 BAIAP2L1 BATF3 BCKDHB BCL2 BCL7A BIK BIRC2 BIRC5 BLK BMAL2 BTBD19 BTBD3 BTBD6 BTBD9 BTK C11orf65 C14orf132 C16orf86 C1QC C20orf203 C2CD2 C2orf92 C4orf33 C5orf34 C8G C9orf40 CA2 CACFD1 CACNA1F CAD CALCRL CALHM2 CAMSAP1 CAMSAP2 CAPN8 CARD6 CASK CASP2 CASP6 CBX8 CCDC136 CCDC138 CCDC163 CCDC184 CCDC194 CCDC34 CCM2 CCNB1 CCNB2 CCR1 CCR3 CCR5 CCR8 CD180 CD300C CD300LB CD320 CD36 CD8A CDA CDC42EP2 CDCA7 CDH5 CDHR1 CDK17 CEBPD CEBPE CELSR2 CENPE CEP112 CEP83 CERK CERS6 CES4A CFAP70 CFP CHAMP1 CHD6 CHIC1 CHMP5 CHRNA10 CIMAP3 CISH CKS1B CLBA1 CLCN1 CLEC4F CLIP3 CLN6 CLPX CLYBL CMBL CNFN CNIH2 CNKSR2 CNTNAP1 COL16A1 COL1A1 COL4A2 COL9A2 COPG2 COQ9 CORO1C CPB2 CPNE2 CRAMP1 CRB3 CREB3L4 CRIM1 CRPPA CRYBB2 CSF2RB CSF3R CTDSPL CTLA4 CTRC CX3CR1 CXADR CXCR1 CYB561D1 CYGB CYP2F1 CYP2S1 CYP2U1 CYP4V2 CYTL1 DBNDD1 DCDC2B DCHS1 DCST1 DDN DENND1A DHCR24 DHDH DHRS12 DISC1 DKK3 DMXL2 DNA2 DNAAF8 DNAJC25 DNM3 DNMT3B DOCK10 DOK4 DOK6 DPP4 DRD3 DTX1 DUOXA1 DUSP28 DUSP6 DUSP7 DYNC2H1 DZANK1 E2F1 E2F2 ECE2 EEPD1 EFCAB12 EFHC2 EIF1AX EIF1AY ELOA ELP1 EMID1 EMILIN2 EML6 ENO4 ENOX2 EPHB3 EPHX1 EPHX3 EPS8L1 ETFBKMT EXOC3L2 EXOC6B EYS F2RL2 F2RL3 F5 FAM131B FAM161B FAM171A1 FAM216A FAM227A FAM227B FANCA FANCL FAR2 FARP1 FBLN2 FBP1 FBXO2 FCGBP FCN1 FDXR FFAR1 FFAR3 FFAR4 FGFBP1 FGR FITM2 FNDC10 FOSL1 FOXRED2 FPR1 FSD1 FTCDNL1 FUT2 FXYD2 FXYD6 G0S2 GALNT1 GBGT1 GCA GCAT GCFC2 GCM1 GCNT2 GCNT7 GDF11 GFRA2 GGACT GGCT GINS1 GINS3 GIPC3 GIPR GLS2 GLT1D1 GML GNG12 GPATCH2L GPM6B GPR153 GPR171 GPR42 GPR75 GPRIN1 GREM2 GSC GSPT2 GSTM2 GYPE H2AC16 H2AC20 H2AC21 H2AC8 H2BC14 H2BC18 H3C11 H3C6 H4C5 H4C8 H4C9 H6PD HADH HARBI1 HAS1 HCFC1 HCN2 HDAC9 HFE HHLA2 HIGD1A HLF HMBOX1 HMGCS2 HMOX1 HOMER1 HOOK1 HOOK2 HOXA1 HS6ST1 HSD17B6 HSD17B7 HSPA13 HYLS1 IFI44L IFT140 IFT172 IFT22 IFT56 IFT70A IGDCC4 IGFBP6 IL10 IL10RB IL12A IL17C IL22 IL6R IMPA2 IMPACT INKA2 INMT INSL4 INVS IPO4 IQCC ISM1 ITGB3BP ITGB4 ITPKC ITPRIPL1 JSRP1 JUP KBTBD8 KCNH3 KCNH4 KCNN3 KCNQ1 KCNQ4 KCNQ5 KDELR1 KDELR2 KDF1 KDM8 KIAA0319L KIAA0825 KIF24 KIF5C KIFBP KIRREL2 KLF1 KLHL32 KLHL35 KMT2D KNSTRN KRABD1 L3HYPDH LAMP3 LANCL3 LAPTM4B LARGE2 LAT2 LEAP2 LENG9 LGALS3BP LGMN LHFPL2 LIPT1 LLGL1 LMO7 LMTK1 LONRF3 LPAR1 LPIN3 LRFN2 LRRC3 LRRC42 LRRC61 LRRC75B LRRK2 LSMEM1 LTC4S LTK LYPD2 LYPD4 LYPD8 LYSMD4 LYZ MADCAM1 MAFG MAFK MAMDC4 MAML3 MAMLD1 MAN1C1 MAOA MAP2K6 MAP3K21 MAP4K4 MAPDA MAPK11 MAPK15 MAPK8IP1 MARCO MARS2 MATR3 MBOAT2 MCEMP1 MCOLN3 MECR MED15 MEGF6 MEGF8 MEMO1 METTL16 METTL21C MFSD2B MFSD6L MFSD8 MGAM2 MGLL MGP MICAL3 MIER2 MKRN3 MMP17 MMP25 MORN4 MPHOSPH9 MPIG6B MPO MRC1 MRGPRD MROH8 MRPL1 MRPL15 MRPL34 MS4A14 MS4A6A MSLN MSRB3 MT-ND1 MT-ND3 MT2A MTNAP1 MTRF1L MTSS2 MTUS1 MTX2 MYCBP2 MYEF2 MYL11 MYL6B MYOM2 MYPOP NAF1 NAP1L2 NAPA NAPSA NDFIP2 NDUFC1 NEK1 NEK11 NEMP1 NHLH2 NKAPL NLRP2 NOP2 NOTCH4 NPHP4 NPM2 NR1H3 NRIP2 NRIP3 NRP2 NSUN4 NSUN6 NTSR1 NUBP2 NUDT18 NUDT4 NUDT6 NUDT7 NUDT8 OGFOD2 OGG1 OLFML2B OLIG1 OPHN1 OR1L8 OR56B1 ORMDL2 OTUD7B OVGP1 P2RY6 P3H3 P3H4 PACRGL PAFAH1B3 PAH PALS1 PAQR4 PARG PARS2 PAXIP1 PBXIP1 PCBP2 PCCA PCYOX1L PDIA5 PDPR PDZD7 PELP1 PET100 PEX11G PEX26 PEX3 PGAP3 PGCKA1 PGLYRP2 PGM2 PHETA2 PHLPP1 PIGK PLCD3 PLEKHA7 PLEKHB1 PLK1 PLK4 PLOD3 PLPP1 PLPP7 PLXDC2 PLXNA4 PMS2 PNKP PNMA5 PODXL POFUT4 POLA1 POLD1 POLR1F POLR3E POPDC2 POU5F2 PPARGC1B PPAT PPL PPM1H PPP1R26 PPP2R2A PPP4R1 PRAG1 PRC1 PRDM13 PRKAR1B PRKD2 PRKN PRPF40B PRRG4 PRSS22 PRSS27 PRUNE2 PRXL2A PSKH1 PSMA8 PSRC1 PTGDR2 PTGIR PTK6 PTPDC1 PTPN23 PTPRS PTTG1 PUS3 PXMP2 PYCR3 PYGO2 QPCT QRICH2 RAB1B RAB20 RAB26 RAB3D RAB6B RACGAP1 RAD54L RALGPS2 RASD1 RASGRF2 RASL11A RBFA RBMS2 RDM1 REG4 RET RETREG3 REXO5 RGMB RIMS3 RMND1 RNASEL RNF141 RNF152 RNF222 RNF5 RNMT ROPN1L RPAP1 RPL10A RPL34 RPL37 RPL6 RPP25 RPP30 RPS21 RPS24 RSPH1 RSPH3 RSPH9 RTN4IP1 RUFY4 S100A8 S100A9 SAFB SAMD12 SARNP SASH3 SCARA3 SCML1 SCML4 SCRIB SCYL1 SDCBP2 SDR42E2 SECISBP2L SELPLG SEMA3B SEMA3G SEMA6A SEMA6B SEMA6C SEPTIN5 SERPINH1 SFSWAP SGCA SGK3 SH2B2 SH2D7 SH3BGRL2 SIGLEC14 SIGLEC7 SLC15A2 SLC16A13 SLC19A1 SLC1A2 SLC22A16 SLC22A23 SLC24A4 SLC25A17 SLC25A19 SLC25A30 SLC25A42 SLC30A8 SLC35F3 SLC35G1 SLC35G5 SLC37A4 SLC38A7 SLC45A4 SLC4A8 SLC7A10 SLC7A8 SLCO5A1 SMARCD3 SMC1A SMIM18 SNX32 SOBP SOCS6 SORD SOWAHD SOX12 SPAG1 SPAG5 SPC24 SPINK4 SPMAP1 SPOCD1 SPON1 SPRN SRC SRGAP2 ST3GAL6 ST6GALNAC6 STARD5 STK32B STK36 STPG1 STRC SUCLA2 SUV39H2 SV2A SVIL SWT1 SYK SYT6 SZT2 TACR2 TAF1A TAFA2 TAMALIN TAP1 TAS1R3 TBC1D4 TBC1D8 TBCK TBX3 TBXAS1 TCAIM TCF19 TCFL5 TEP1 TET3 TFAP2E TFEB TGFB1I1 THAP4 TIAM1 TIGD6 TIPE2 TMEM170B TMEM179B TMEM201 TMEM203 TMEM238 TMEM243 TMEM250 TMEM97 TMPRSS2 TMT1A TMTC1 TNFAIP2 TNFRSF11A TNFSF13B TOM1L1 TOMM20L TOMM5 TPCN1 TPD52 TPD52L1 TPR TREML1 TRIM58 TRPM2 TSLIG3B TSR2 TSSK4 TTC12 TTC13 TTLL5 TTYH3 TUBA8 TUBB TVP23C UBAP1L UBE2T UCHL3 UPF3A USP2 USP40 VAMP4 VPS50 VSIG4 VXN WASF1 WBP2NL WDR44 WDR5B WDR86 WEE2 WHR1 WIPI1 WRNIP1 XPNPEP2 XXYLT1 ZACN ZBTB10 ZBTB3 ZBTB41 ZBTB47 ZC3H12B ZC3H12C ZC3H18 ZC4H2 ZCCHC18 ZCCHC4 ZDHHC14 ZFHX2 ZFP69B ZFYVE26 ZKSCAN4 ZNF138 ZNF17 ZNF175 ZNF182 ZNF2 ZNF20 ZNF23 ZNF248 ZNF257 ZNF280B ZNF284 ZNF304 ZNF318 ZNF324B ZNF385C ZNF418 ZNF45 ZNF460 ZNF532 ZNF544 ZNF546 ZNF594 ZNF599 ZNF620 ZNF630 ZNF646 ZNF670 ZNF700 ZNF726 ZNF736 ZNF74 ZNF75D ZNF778 ZNF805 ZNF81 ZNF835 ZNF841 ZNF93 ZNHIT1 ZNRF3 ZSCAN9 ZSWIM6 ZXDB
